Paper: PMC9048593
Gene lists read by software from the paper's tables and supplementary files (Rummagene). Names were converted to human gene symbols, whatever the organism studied; row order is not kept.

Column: fnins-16-833051.nxml--Variant_2_ACMG
Genes (5): UNC13A SETX FIG4 TARDBP NEK1

Column: fnins-16-833051.nxml--Variant_3_ACMG
Genes (5): SOD1 ANG EPHA4 GRN FIG4
